Gene lists read by software from the paper's tables and supplementary files (Rummagene). Names were converted to human gene symbols, whatever the organism studied; row order is not kept.

Genes (46): CRISPLD2, PCLAF, INPP5D, KCNMB1, FAM178B, CYTIP, CIT, CLSPN, ITGA4, ANO10, VAMP4, IL36RN, NEU1, PF4V1, USP5, RSPO3, TMEM255A, OASL, CARD11, FAT4, JADE2, KAT7, SLA2, POMZP3, PRR16, TTC39B, CLDN3, F2RL2, GOLGA6L2, SPRR2A, RYR3, TMEM97, ATP13A3, NTRK1, ATP6V0D2, YWHAQ, DGAT2, TBC1D32, SENP3, CYP7B1, SIGLEC11, ATP6V1B1, ZKSCAN2, CHM, OTULIN, S100A13
Column: 41392_2023_1511_MOESM2_ESM.xlsx-E6b_Regulatory_unit_top_genes-Unnamed_1553
Caption: to various clusters using well-established sets of marker genes (Fig. 3c and Supplementary Data **1**)  Supplementary Data 1

Genes (44): HPGDS, KRT1, TSR1, LIF, DEDD, SAA4, TIA1, C8orf34, ZNF526, RTN2, TPP2, LRATD2, SLC34A2, PAK1IP1, FAM20C, SLC4A2, LAG3, MACIR, TAF1, NTRK1, MS4A2, MEAK7, UGT2B4, ZCCHC17, SOX13, USP8, KISS1, DYNC1I2, TPSAB1, AKR1B1, HOXB2, LZTR1, ZNF48, MTERF1, ZFP82, SAMSN1, STAT5B, HLA-G, ZNF726, GNL3, ARHGEF39, CTR9, AGER, C11orf65
Column: 41392_2023_1511_MOESM2_ESM.xlsx-E6b_Regulatory_unit_top_genes-Unnamed_1554
Caption: to various clusters using well-established sets of marker genes (Fig. 3c and Supplementary Data **1**)  Supplementary Data 1

Genes (38): SOX17, MTR, DCAF4L1, RECQL4, TRIM52, IL18RAP, MAPK9, DUS3L, RYBP, CLCA4, TRIM39, ZC3H14, ZNF227, SLC26A2, RRP12, NEXMIF, SLC22A16, SAA4, MTFMT, NUP37, NUP35, LPAR1, TIMP1, HERC3, LRRC8A, STK17A, ZNF334, NCOR1, ATP6V0D2, PHF1, RUFY2, C12orf43, PPP2R3A, GPR75-ASB3, STRN, VWA5B2, BBX, ZNF445
Column: 41392_2023_1511_MOESM2_ESM.xlsx-E6b_Regulatory_unit_top_genes-Unnamed_1555
Caption: to various clusters using well-established sets of marker genes (Fig. 3c and Supplementary Data **1**)  Supplementary Data 1

Genes (42): CLDN22, GUCY2F, MMP10, ZNF234, PGF, FAT4, LAMC3, IL34, DGKB, THBS2, CD1E, IGFBP6, CUTC, CALB2, GAS6, COMP, WRN, AMOTL1, IRAG1, ZNG1B, TPM2, KANSL2, GOLIM4, PTP4A3, ASF1B, POP4, SAMD11, ACTG2, PLG, BCL2, ZNF256, SALL2, ARL6, RACGAP1, CAMK4, MYLK, PLGRKT, SAMD5, SMOC2, XPO5, FAM181A, TRAT1
Column: 41392_2023_1511_MOESM2_ESM.xlsx-E6b_Regulatory_unit_top_genes-Unnamed_1556
Caption: to various clusters using well-established sets of marker genes (Fig. 3c and Supplementary Data **1**)  Supplementary Data 1

Genes (40): SLC12A2, ALDH6A1, MMP13, SMAD9, ETV1, FN3KRP, BTRC, RGMB, CPXM1, NAALADL2, TRPS1, SNRNP48, EVA1A, TTYH1, BARX2, AKAP19, ZNF704, ACADL, CCNB1IP1, PLPP6, NBPF14, DNAJC12, SLC35F3, ADGRG6, IKZF3, MAD2L1, ADGRB3, FAM114A2, OAZ3, GJA4, ACVR1C, FNTB, F8A2, ZSCAN9, TMEM225B, CHRM3, ART3, DNAJC5B, NUDCD1, RNF25
Column: 41392_2023_1511_MOESM2_ESM.xlsx-E6b_Regulatory_unit_top_genes-Unnamed_1557
Caption: to various clusters using well-established sets of marker genes (Fig. 3c and Supplementary Data **1**)  Supplementary Data 1

Genes (49): NRCAM, DCLK1, PIWIL3, TIMP1, MAD2L2, CRHBP, NANOG, TEAD2, COL17A1, PRR16, FXYD2, H3C2, CD27, KRT7, DENND1A, COPS3, TCP11L2, NT5C3B, RGS1, ADRB2, SLC6A15, PLAU, ISY1, MYL12A, ZNF101, CTPS1, FBXO2, KLRC1, SERPINE2, TMEM132C, JAG2, AKR1B1, ETV5, FCER1A, KRT31, SLC29A2, PIANP, TMEM233, RND1, CAPN10, TVP23B, KLHL5, GDF15, S1PR5, TNC, GRAP2, DNAJC9, LMOD3, ITGB6
Column: 41392_2023_1511_MOESM2_ESM.xlsx-E6b_Regulatory_unit_top_genes-Unnamed_1558
Caption: to various clusters using well-established sets of marker genes (Fig. 3c and Supplementary Data **1**)  Supplementary Data 1

Genes (42): CYP27A1, SMPDL3A, ASPM, HERC5, CYP2S1, JAM3, RNF223, MLH1, TLL1, FOXA3, RNF11, GPC4, PARP10, ITPR2, ZNF678, TOP3B, HDAC10, RGS2, IFIT1, IFIT2, MTMR11, MMP23B, ZBP1, LTB, SEMA3F, ZNF317, CHP2, PLCB1, HLA-DRB5, EDN2, MROH8, SAG, IFIH1, PPP6R1, CTSL, ARHGAP4, UNC13D, FES, HESX1, FABP4, TRMT2B, GBGT1
Column: 41392_2023_1511_MOESM2_ESM.xlsx-E6b_Regulatory_unit_top_genes-Unnamed_1559
Caption: to various clusters using well-established sets of marker genes (Fig. 3c and Supplementary Data **1**)  Supplementary Data 1

Genes (44): PDCD2L, POLR1B, RNGTT, OMG, PI4KB, ABCC10, GSTM3, CDCA7, TMEM65, SGMS1, POLR3F, UNG, PIK3R4, RLIG1, TRMT6, DLX1, NKX3-1, VCPIP1, ZNF16, XPO5, B3GNT9, PPP4R2, GAMT, FPGT, TP63, RPUSD4, POU2F2, AP4B1, TNNI1, CHUK, CDK2AP1, PSAT1, GDF6, TUBGCP3, TMEM129, SLC2A9, RFXAP, PPM1F, ZNF585B, FIP1L1, ANKAR, ZNF367, CDC40, XYLT2
Column: 41392_2023_1511_MOESM2_ESM.xlsx-E6b_Regulatory_unit_top_genes-Unnamed_1560
Caption: to various clusters using well-established sets of marker genes (Fig. 3c and Supplementary Data **1**)  Supplementary Data 1

Genes (40): ROPN1B, XCL2, BLK, PNO1, BCKDK, RNF175, ZFYVE21, FNDC11, UBOX5, PAPPA, ASCL3, TRPM7, IFITM1, ALDH1L2, ABT1, RLIG1, ZNF618, LAMA3, APOM, ABCE1, NOP2, NUDT18, OLFML2A, RRM1, NRF1, BRF2, COL24A1, KLHDC7B, MACIR, TRIM32, B3GLCT, USHBP1, HAMP, RNF2, AADAC, CAPN12, NRL, PPP1R1A, ECD, SOD3
Column: 41392_2023_1511_MOESM2_ESM.xlsx-E6b_Regulatory_unit_top_genes-Unnamed_1561
Caption: to various clusters using well-established sets of marker genes (Fig. 3c and Supplementary Data **1**)  Supplementary Data 1

Genes (43): FAM209B, TUT4, FHOD1, JPH1, FER, RSRP1, PTPRD, NOS2, LAMB1, ICE2, SGMS1, APOE, TNXB, TAF15, TGDS, BMPR1A, PTPRZ1, DST, FAM229A, RIF1, BMI1, ACADS, IBA57, SSC5D, ITIH4, N4BP2L2, DUSP11, GALNT16, ACE, MLH3, IL11RA, BCL2, C3orf38, SLC67A2, ELMO2, PLOD2, OAS3, NUCLEOLIN, SAMD5, SYNE2, DDX39B, AP3B2, PRKDC
Column: 41392_2023_1511_MOESM2_ESM.xlsx-E6b_Regulatory_unit_top_genes-Unnamed_1562
Caption: to various clusters using well-established sets of marker genes (Fig. 3c and Supplementary Data **1**)  Supplementary Data 1

Genes (44): BLM, CLSTN3, IMPA1, FAM78A, MDP1, SMG6, HEPH, UGT1A8, TFB2M, ANKRD6, DNAH14, EPB41, GTF2IRD1, GART, RFX1, NLN, TAB1, S1PR5, WDR6, ITGA5, NOC2L, BMP7, SEC24A, B3GNT6, TMEM102, IER3IP1, RCBTB2, FBXL6, TSPAN2, CCDC9, PGLYRP2, MAGI2, AKAP5, ZNF479, UHRF2, BCL11B, BOC, LGALS4, CLUL1, F13A1, CCL23, METTL23, MTA2, ZNF785
Column: 41392_2023_1511_MOESM2_ESM.xlsx-E6b_Regulatory_unit_top_genes-Unnamed_1563
Caption: to various clusters using well-established sets of marker genes (Fig. 3c and Supplementary Data **1**)  Supplementary Data 1

Genes (44): EXOC6, TMCC3, NOD1, GARRE1, FYN, IL32, IFNG, ETS1, KLRC1, ERG, RAB3C, GZMB, ARHGAP45, FAM110D, GZMH, PTPN7, JAKMIP1, ST3GAL2, RHOJ, CMIP, GIMAP1, PRF1, TLR4, SLA2, PRRG3, CD247, CD69, MAST1, CYSLTR1, ACACB, C16orf86, QTMAN, ATP10A, DLEU7, TSPAN12, DISP1, HOXA4, P3H2, ECI2, NID1, PCDH17, HSPA12B, SIRPB2, PRKCH
Column: 41392_2023_1511_MOESM2_ESM.xlsx-E6b_Regulatory_unit_top_genes-Unnamed_1564
Caption: to various clusters using well-established sets of marker genes (Fig. 3c and Supplementary Data **1**)  Supplementary Data 1

Genes (45): AGGF1, CDK19, C5orf22, CAMTA2, ZBTB24, THAP1, TMEM245, FAM209B, YY1, WAC, EPC2, FECH, INPP1, PEX7, NKRF, NSD3, ENTPD6, MGAT4A, UBE4B, KPNA6, ZNF704, ASCC3, WASHC4, SLC25A46, KLF10, NCLN, ABRAXAS2, LAMC1, IL7R, EXOC3, KIAA2013, TMEM143, IQSEC2, TNRC6C, TRIP11, PLAG1, PTPRA, RFLNB, USP28, SLC16A7, TRPV6, NPAP1, ZNF777, RAB33B, FIGNL1
Column: 41392_2023_1511_MOESM2_ESM.xlsx-E6b_Regulatory_unit_top_genes-Unnamed_1565
Caption: to various clusters using well-established sets of marker genes (Fig. 3c and Supplementary Data **1**)  Supplementary Data 1

Genes (35): PLPP3, THAP10, SLC16A2, TRMT5, ENTPD3, PDE7B, CDC25A, HIRA, BCORL1, IPCEF1, NOTCH1, GRPEL2, B3GNT4, SLC6A15, DEUP1, DRG1, ZG16B, PI16, SAYSD1, ZNF782, GLYATL1, RAB3C, HENMT1, LRRC69, RWDD2B, PLD6, UMODL1, CERS3, GCDH, TPST1, ZNF747, ZNF639, PRB2, ACTG2, C14orf119
Column: 41392_2023_1511_MOESM2_ESM.xlsx-E6b_Regulatory_unit_top_genes-Unnamed_1566
Caption: to various clusters using well-established sets of marker genes (Fig. 3c and Supplementary Data **1**)  Supplementary Data 1

Genes (36): TVP23C, PICK1, LRP4, PACSIN2, PRRX2, ZBTB34, DUSP1, IP6K3, CBLL1, SERPINI2, HCRT, FBXO46, MYEF2, PKN2, GNG7, ZCCHC2, IL17RD, SPTLC3, NOXA1, ZFAT, HSD17B3, AP4E1, CORO2B, RFX1, SLC12A6, ICAM4, FAF2, KIAA0825, UGT1A8, KBTBD2, BCL3, GPAM, FRMD5, PHETA2, SKOR1, PDE6B
Column: 41392_2023_1511_MOESM2_ESM.xlsx-E6b_Regulatory_unit_top_genes-Unnamed_1567
Caption: to various clusters using well-established sets of marker genes (Fig. 3c and Supplementary Data **1**)  Supplementary Data 1

Genes (43): WDR97, EPHA2, ALG14, DDR1, PCDH7, STRC, GANC, SYNPO, CCDC149, BAIAP2, PPP1R3B, FOXA3, GSN, ALPL, MESP2, SYTL1, ZFTRAF1, ZNF34, TAF4B, WDR48, GLUD1, FAM221B, ANGPT1, CMBL, ARHGEF40, CLSTN1, NHERF2, IGF2BP2, POLR3G, ADCY1, ATP2C2, PDE8B, MYO1B, CPAMD8, ITGB5, NBPF20, ADCY9, HOOK1, ZNF415, PBXIP1, SUSD3, HES4, KLK11
Column: 41392_2023_1511_MOESM2_ESM.xlsx-E6b_Regulatory_unit_top_genes-Unnamed_1568
Caption: to various clusters using well-established sets of marker genes (Fig. 3c and Supplementary Data **1**)  Supplementary Data 1

Genes (42): HESX1, RIC1, EYA3, SFMBT1, AEBP2, LCLAT1, MIDEAS, THSD7A, COL3A1, PARD6A, EXOC6B, ADAM17, ZNF398, PTPRS, ANKRD40, TFAP2C, SCRN1, C1orf56, GIT1, MRM1, PPP1R3D, HECTD4, SLC4A5, SLC30A1, NUAK1, S100PBP, MYRIP, ZNF808, PLS1, RBBP5, TMEM156, SHPRH, MBTD1, ZNF25, CHP1, TNFRSF13B, BCL6B, CHAC2, NAXD, ZNF217, NFAM1, ZCCHC2
Column: 41392_2023_1511_MOESM2_ESM.xlsx-E6b_Regulatory_unit_top_genes-Unnamed_1569
Caption: to various clusters using well-established sets of marker genes (Fig. 3c and Supplementary Data **1**)  Supplementary Data 1

Genes (39): COX15, NLK, SLC41A1, CYP4F11, TCF24, TTC9B, DPAGT1, MYPOP, GARIN5A, SLC67A2, SFXN2, CLIC5, P3H1, MED15, ZSCAN20, PANX2, MID1, LACTB2, RAD54B, DHX16, DCAF16, MLLT11, SCD5, MTG1, RPAP2, ZNF367, BCAR3, CDK6, RAB33A, ERCC6L2, ZNF718, MMS19, PTAFR, SCN1B, CD163L1, GFOD1, SLC34A2, KALRN, FBXO38
Column: 41392_2023_1511_MOESM2_ESM.xlsx-E6b_Regulatory_unit_top_genes-Unnamed_1570
Caption: to various clusters using well-established sets of marker genes (Fig. 3c and Supplementary Data **1**)  Supplementary Data 1

Genes (43): ZNF211, TGFB2, GUCY1A1, TCIM, SHLD3, COL8A1, ZNF280D, FOXG1, ITGA7, CHN1, HECTD4, DGKD, INTS12, PITPNC1, UNC45B, ANXA3, TLE1, HSPB2, PITHD1, FGFRL1, GABARAPL1, TM4SF1, RERGL, FYCO1, CYP2A6, VSTM4, HM13, HEPH, MTFMT, ACADL, CRYBB2, RCOR3, NFATC4, FREM1, RHCE, ATP2A3, MFGE8, TMOD1, RORA, TSPAN5, CCNT2, ZNF654, TMEM238L
Column: 41392_2023_1511_MOESM2_ESM.xlsx-E6b_Regulatory_unit_top_genes-Unnamed_1571
Caption: to various clusters using well-established sets of marker genes (Fig. 3c and Supplementary Data **1**)  Supplementary Data 1

Genes (45): SMPDL3B, MS4A14, SPP1, TEPSIN, UIMC1, HPR, PPP2R3B, USP45, ITPKB, RGCC, LIMK1, APIP, GALC, KDM4C, DES, SYNPO2, KDM4A, CIITA, PELI3, FRAS1, GRK4, FSTL5, ZBTB47, DIP2C, CLNK, PODN, ASB6, DNAJA2, TOP1MT, RRS1, RPAP3, PCGF1, DOHH, TAFA2, RHCE, EDA, CRYGN, MYOM2, RNF182, TADA2A, NEUROD2, CEP85L, ZNF593, PSTPIP2, ECHDC3
Column: 41392_2023_1511_MOESM2_ESM.xlsx-E6b_Regulatory_unit_top_genes-Unnamed_1572
Caption: to various clusters using well-established sets of marker genes (Fig. 3c and Supplementary Data **1**)  Supplementary Data 1

Genes (40): TMEM168, CDH13, FBXL20, PDE6C, B3GAT3, FCRLA, BTN2A2, CDON, WDR7, UIMC1, NXF3, MMP23B, RNF166, ABCB9, NME6, NRARP, KCNN3, SRPX, IFITM1, CSGALNACT1, ACTR3B, AGRP, MS4A1, EFCC1, EDNRB, AGPAT4, PEAR1, PLA2G4C, COLGALT1, COL18A1, THNSL1, FER, MAP3K7CL, WASF3, DOK1, PF4, PREX1, ZFP37, APBA2, RAB3C
Column: 41392_2023_1511_MOESM2_ESM.xlsx-E6b_Regulatory_unit_top_genes-Unnamed_1573
Caption: to various clusters using well-established sets of marker genes (Fig. 3c and Supplementary Data **1**)  Supplementary Data 1

Genes (37): C8orf33, PTPRB, PCDH11Y, HABP4, SEC22A, DCBLD1, CXCL12, BTNL9, MYF6, METAP1D, CAV1, HIF3A, GRB10, CD200, TCEAL6, SFR1, PPFIA3, CC2D2B, NR1I3, COL27A1, RIPK3, YJU2, CDH24, NYAP2, FLNC, SYT1, FPR1, DCAF15, PTPN14, FAM124A, IFITM3, GJA5, AGER, RUNDC3B, ROBO4, FRMD4A, KCTD15
Column: 41392_2023_1511_MOESM2_ESM.xlsx-E6b_Regulatory_unit_top_genes-Unnamed_1574
Caption: to various clusters using well-established sets of marker genes (Fig. 3c and Supplementary Data **1**)  Supplementary Data 1

Genes (40): CGAS, PABIR1, VNN1, SLC25A19, UNC13D, PYHIN1, FHIP1A, PIP5KL1, NMNAT1, ZNF548, BATF, TAF7L, ZNF519, SPIRE2, ADNP2, LMTK3, GDI1, ANK1, MMP10, SLC16A6, BUD13, ZNF654, SDE2, ZNF827, FGF23, FBXL16, LZTS3, KCTD2, PLEKHA4, RPA1, MFAP3L, C1orf54, HEY2, CSMD1, GLI2, SIK2, TMCC2, MMS19, NUFIP1, TNFRSF10D
Column: 41392_2023_1511_MOESM2_ESM.xlsx-E6b_Regulatory_unit_top_genes-Unnamed_1575
Caption: to various clusters using well-established sets of marker genes (Fig. 3c and Supplementary Data **1**)  Supplementary Data 1

Genes (35): SAA1, FAM149B1, SAP30, NKX3-1, GNA14, INO80B, HTRA3, NOL6, MOCOS, TNFRSF19, GLT1D1, VNN2, AURKB, ZNF329, CASP5, OXGR1, NAA35, FAM20A, ENO2, TRAF3, HRK, PBX3, TRIM55, EPPK1, NRXN3, PLD1, KCNJ5, TCP11, GTF3C4, IL12RB1, PRRT3, CFAP141, PPIL3, ZNF169, SAA4
Column: 41392_2023_1511_MOESM2_ESM.xlsx-E6b_Regulatory_unit_top_genes-Unnamed_1576
Caption: to various clusters using well-established sets of marker genes (Fig. 3c and Supplementary Data **1**)  Supplementary Data 1

Genes (34): IYD, R3HDML, NHS, BCO1, DNASE1L3, PPP1R1A, FRMD3, NANOGNB, MTR, VGLL1, SETBP1, RBM34, DNA2, L3MBTL4, CYTH4, ARHGEF40, MIA2, ACVR1, ZNF225, GANC, RPRM, SETDB2, TMEM132A, TMEM86B, PPP1R9B, ZNF433, GPR84, RFESD, THRB, DCTN2, PRKX, MTFR2, DPY19L3, LDHD
Column: 41392_2023_1511_MOESM2_ESM.xlsx-E6b_Regulatory_unit_top_genes-Unnamed_1577
Caption: to various clusters using well-established sets of marker genes (Fig. 3c and Supplementary Data **1**)  Supplementary Data 1

Genes (45): MMP28, ANXA5, PRDM10, IL15RA, NOTCH4, LAIR2, SIRAL2, NCKAP5, GNLY, H3C13, TMEM255A, SH2D2A, SIRPG, KMT2D, GMPR, PALD1, FLT4, CLEC1A, UACA, GRAPL, SPDYE3, HERC5, ARVCF, COL4A1, CTLA4, ZNF300, ZFP36, CHAC2, SOCS4, THEMIS2, GATA3, IL32, TRPV2, PLK3, CDH5, PKIB, ZBTB32, ACTN1, PLAG1, FAM168A, IL2RA, ATOH8, PCDHGA10, PEAR1, HMOX1
Column: 41392_2023_1511_MOESM2_ESM.xlsx-E6b_Regulatory_unit_top_genes-Unnamed_1578
Caption: to various clusters using well-established sets of marker genes (Fig. 3c and Supplementary Data **1**)  Supplementary Data 1

Genes (39): DMWD, ARHGAP29, FNBP4, TGFBR3, GOPC, ABCD4, FBXL19, FBXL12, GRIK2, ZNF416, MTTP, SLC16A4, NOXA1, SMPD3, ENTPD2, TAF1C, PUM1, FITM2, GPR37, FHIP2A, BAHD1, ZNF141, CSF3, DNAJC28, PKN3, LXN, LIFR, ZNF727, SESTD1, UTP20, N4BP2L1, DHFR2, TAF2, MRGBP, LRP4, TMEM213, FZD4, SPOPL, CREBRF
Column: 41392_2023_1511_MOESM2_ESM.xlsx-E6b_Regulatory_unit_top_genes-Unnamed_1579
Caption: to various clusters using well-established sets of marker genes (Fig. 3c and Supplementary Data **1**)  Supplementary Data 1

Genes (48): C2CD4B, PPDPF, NRXN3, KCNS3, GPR18, CAV1, TNIP2, RAD23A, SMAGP, IL2RB, VPS4A, HNF1B, RELA, CXCL12, RNASEH1, CBX7, EIF1, TINF2, LILRB4, PCBD2, UTP4, FST, NR1H2, NTRK2, EPN1, PPP1R11, TRIM16, TOR1AIP1, SERTAD3, CDC37, NRBF2, CD7, TMEM70, TMEM47, MRGPRF, GNLY, PIP4P1, MAF1, MAP1LC3B2, RNF113A, POLM, ZNF224, CDR2L, SNX11, GPANK1, CDC42EP1, ACOT7, BOK
Column: 41392_2023_1511_MOESM2_ESM.xlsx-E6b_Regulatory_unit_top_genes-Unnamed_1580
Caption: to various clusters using well-established sets of marker genes (Fig. 3c and Supplementary Data **1**)  Supplementary Data 1

Genes (38): PTPN22, TCEAL2, MYC, FCRL1, TWSG1, CAP2, SOSTDC1, AMBP, MSLN, BRD3OS, CHI3L2, KCNN4, ERMN, CERS3, NTRK1, SERP2, SPP1, SOWAHD, ZNF420, GPR84, UTP14A, IL1A, COMP, KCNA3, LTF, SLC16A10, PCED1B, ZNF740, FBLN5, THSD1, RTN1, PPP2R2B, MTCL2, PHF6, TEX26, GALNT13, ABCC2, HEATR3
Column: 41392_2023_1511_MOESM2_ESM.xlsx-E6b_Regulatory_unit_top_genes-Unnamed_1581
Caption: to various clusters using well-established sets of marker genes (Fig. 3c and Supplementary Data **1**)  Supplementary Data 1

Genes (46): PDE4D, SMTN, PIMREG, CENPT, KHDC1, FRZB, APOBEC3B, HJURP, TUBB, NRM, SOD3, ECHDC3, ZNF331, HMSD, TACC3, DHRS4, NTF4, HSPB7, MAP3K1, DBN1, KYAT3, TRIM59, TRIM47, ATG16L2, HIRIP3, FARS2, DDIT4L, DDX50, EEIG2, PLK1, RGMA, SPRTN, MFAP2, VPS16, INTS5, C18orf54, TTF1, TAF6L, EMCN, PEBP4, NDUFAF7, PLP2, CRHBP, LETMD1, PBK, PCGF2
Column: 41392_2023_1511_MOESM2_ESM.xlsx-E6b_Regulatory_unit_top_genes-Unnamed_1582
Caption: to various clusters using well-established sets of marker genes (Fig. 3c and Supplementary Data **1**)  Supplementary Data 1

Genes (40): ASB14, PSMC3IP, CDC6, MPP4, WDR76, NASP, PCNA, PGAP1, RFC5, MND1, LY9, LGR6, ZNF665, CNTNAP2, CRTAC1, MMS22L, TRIM21, HAUS8, DEK, RRM2, MCM6, C12orf42, UMODL1, KCND3, SAXO4, PKMYT1, HCAR3, FANCL, TMEM200A, CCNE2, VSNL1, MTTP, NPAS3, FHL3, WDHD1, PF4V1, LRRC47, MTHFD1, CDC45, CPOX
Column: 41392_2023_1511_MOESM2_ESM.xlsx-E6b_Regulatory_unit_top_genes-Unnamed_1583
Caption: to various clusters using well-established sets of marker genes (Fig. 3c and Supplementary Data **1**)  Supplementary Data 1

Genes (33): ZNF227, NOD1, ANO7, OMG, WDR83, TAFA2, PRRT1, CNIH2, ECM2, CFD, CDKL2, SESN1, SCYL3, COL21A1, KLHDC7A, TNF, LYPD3, UEVLD, RBP4, YEATS4, SCML4, H2BC26, KCNJ15, MTA2, EAF1, IL1A, MRLN, COX11, NEDD1, SLC35A1, PLEKHA4, SLC27A5, SEC14L4
Column: 41392_2023_1511_MOESM2_ESM.xlsx-E6b_Regulatory_unit_top_genes-Unnamed_1584
Caption: to various clusters using well-established sets of marker genes (Fig. 3c and Supplementary Data **1**)  Supplementary Data 1

Genes (40): SRARP, ADA, BRAF, CD226, CTRB2, SIGLEC11, GABRB3, HSH2D, ZNF45, YAF2, ANXA4, DCSTAMP, CXCL2, HPS6, ZNF479, TRANK1, LRRC8E, HYAL3, PHLDA3, PF4V1, SGIP1, SCGN, PIGK, CCDC9, ORAI3, PLPP7, PKD2L1, AKR1B1, HPS3, ORC3, NTS, PRR12, SCIMP, PRDM15, MSANTD4, RBM22, RBM18, ZNF184, RGS13, HTRA2
Column: 41392_2023_1511_MOESM2_ESM.xlsx-E6b_Regulatory_unit_top_genes-Unnamed_1585
Caption: to various clusters using well-established sets of marker genes (Fig. 3c and Supplementary Data **1**)  Supplementary Data 1

Genes (37): USP21, RASGRF2, CDYL2, SYT11, SLC39A10, ATP6V1G3, LRIF1, PITPNM1, RETN, TM2D2, YARS2, COL4A2, PSPH, PDE9A, CIMIP6, UFSP2, KDM8, FRAS1, FBXO48, C20orf202, FASLG, ZNF569, AMZ1, POLB, IL1RAPL1, PTPDC1, ATP12A, AMHR2, CD1E, MED7, IL18RAP, TAC3, NOS3, MUC5B, ESD, TAC4, LIX1L
Column: 41392_2023_1511_MOESM2_ESM.xlsx-E6b_Regulatory_unit_top_genes-Unnamed_1586
Caption: to various clusters using well-established sets of marker genes (Fig. 3c and Supplementary Data **1**)  Supplementary Data 1

Genes (36): EXT2, MED9, ATMIN, GTF2IRD2B, MOCS3, ZNF304, ACVR2A, KLHL22, ZDHHC9, ZBTB6, ELK1, LRRC14, N4BP2, CLPX, PADI1, PSMD5, DCUN1D2, PABIR3, MSL2, SDE2, SMIM13, RPS6KA5, CBX1, FGFRL1, B3GALT5, KCNQ1, FAT4, SPDYE3, TSHZ1, RNF224, SOCS4, FOXQ1, CASP6, CAMTA2, ZNF347, AMOTL2
Column: 41392_2023_1511_MOESM2_ESM.xlsx-E6b_Regulatory_unit_top_genes-Unnamed_1587
Caption: to various clusters using well-established sets of marker genes (Fig. 3c and Supplementary Data **1**)  Supplementary Data 1

Genes (39): PIGM, SLC66A1, ICOSLG, NRL, BBS2, MTFMT, BDP1, WDR72, PRICKLE2, FGD3, TBX1, SLC2A4RG, STMN3, CDKN1C, ZNF227, SLC67A2, TPPP, STK26, PNPLA3, IL34, SMAD6, SACK1G, AJAP1, LMBRD2, CRLF3, UEVLD, INPP5J, DUS3L, ZNF829, CYP2C18, CPEB3, SETDB1, TCERG1, PBX4, RELL1, GPR183, C21orf91, ATP2B4, HRH1
Column: 41392_2023_1511_MOESM2_ESM.xlsx-E6b_Regulatory_unit_top_genes-Unnamed_1588
Caption: to various clusters using well-established sets of marker genes (Fig. 3c and Supplementary Data **1**)  Supplementary Data 1

Genes (38): SLFN5, PDE4A, TMEM170B, PENK, NOX1, P2RY10, BRI3BP, ZNF595, ZBTB17, PEX26, ELOVL1, ZNF410, CACNA2D2, MTERF1, TBC1D24, GLTPD2, GARNL3, ZC3H6, ZNF844, TNFRSF11A, ZNF613, ZC3H18, BTC, CMTR2, SLC39A7, RIT1, ZBTB14, FICD, HPGD, GARRE1, MS4A1, NEB, CYP2A6, ZNF808, RHOBTB1, DGKQ, YY2, IL4I1
Column: 41392_2023_1511_MOESM2_ESM.xlsx-E6b_Regulatory_unit_top_genes-Unnamed_1589
Caption: to various clusters using well-established sets of marker genes (Fig. 3c and Supplementary Data **1**)  Supplementary Data 1

Genes (40): S100A12, SLCO4C1, RERGL, LRP6, TNFRSF11A, SEC16B, CCL4L1, FAM229A, FDCSP, NPR1, ZNF365, CLCN7, WDR75, ZNF746, ZNF669, CCL3, METAP1D, CASP10, ABCG2, FRMD3, ZNF112, CD3D, CCNJ, ZNF853, LRCOL1, ZNF407, SUGCT, CDK8, GCNT3, TMX3, METTL1, MOSMO, SCX, RXRB, GBF1, GABRP, ASB8, NSMCE2, OBSCN, SLC34A2
Column: 41392_2023_1511_MOESM2_ESM.xlsx-E6b_Regulatory_unit_top_genes-Unnamed_1590
Caption: to various clusters using well-established sets of marker genes (Fig. 3c and Supplementary Data **1**)  Supplementary Data 1

Genes (40): VASH1, HSPB9, IGSF22, SH2D6, PRDM6, AMHR2, RGS1, NPAS3, MAN1B1, ZNF195, NME1-NME2, ZNF197, BATF, NXF3, NINJ2, GPAT2, CHRNA7, SOS2, LPAR5, ZNF462, BABAM2, PLTP, C8B, FHIP1A, INSM1, SPTLC1, BMPR1B, CHID1, AFG1L, ZNF423, ZNF383, TOP6BL, GNGT1, ABI3, CEACAM21, ACADS, NIPSNAP2, ZNF480, RECK, FRMD5
Column: 41392_2023_1511_MOESM2_ESM.xlsx-E6b_Regulatory_unit_top_genes-Unnamed_1591
Caption: to various clusters using well-established sets of marker genes (Fig. 3c and Supplementary Data **1**)  Supplementary Data 1

Genes (41): F8, C3orf80, SAMD5, TGFB1I1, GIPC3, TAB1, GIMAP6, DDIT4L, PGLYRP2, PCDH17, ATOH8, PLA1A, MAF, DHODH, FBXO4, GPER1, KLF7, LRRTM2, TRIM21, MMRN1, ZNF670, MAPK11, LFNG, NTAQ1, CLSTN3, F10, RHOJ, ZNF525, C1QTNF9, NLRP8, GPR4, ZNF438, KL, GLS, LIMS2, HOXA9, NDN, BICD1, MXRA8, HOXB7, JCAD
Column: 41392_2023_1511_MOESM2_ESM.xlsx-E6b_Regulatory_unit_top_genes-Unnamed_1592
Caption: to various clusters using well-established sets of marker genes (Fig. 3c and Supplementary Data **1**)  Supplementary Data 1

Genes (41): SFTA2, RFC5, KLRC1, ACTA1, GALNT16, MFAP3L, NRGN, ZNF141, SLC41A3, ZNF713, KIFC2, RAB24, ZBTB14, FZR1, TUBA4A, SLC71A1, MED4, SLX4, TMEM100, FAM184B, LPAR2, SACK1A, CAMKMT, ASL, NAA16, HSPA14, FHIP1A, ADAMTSL5, TMEM63C, ZNF548, DSEL, CLEC18A, RAVER2, AP3M1, GRTP1, RMDN1, TTC23, LYPLAL1, MBIP, MSLN, ERI2
Column: 41392_2023_1511_MOESM2_ESM.xlsx-E6b_Regulatory_unit_top_genes-Unnamed_1593
Caption: to various clusters using well-established sets of marker genes (Fig. 3c and Supplementary Data **1**)  Supplementary Data 1

Genes (39): TMEM223, FBRS, ZNF195, TRAF6, SIT1, FAM76B, PSEN2, RNF224, SIX2, HSF4, PRAF2, GPR37L1, PEX5, MIEF2, ESCO1, ZNF816, CALML3, ZBTB45, PALB2, SUSD3, CCN2, SH3BGR, MAP2K6, TTC13, ATP5MGL, TMEM210, RAD51C, PEMT, TRAPPC2, RNF207, SH2D1A, ADPRM, TEP1, TFE3, MUC13, TAC3, ZNF416, MBLAC1, VPS33B
Column: 41392_2023_1511_MOESM2_ESM.xlsx-E6b_Regulatory_unit_top_genes-Unnamed_1594
Caption: to various clusters using well-established sets of marker genes (Fig. 3c and Supplementary Data **1**)  Supplementary Data 1

Genes (43): RRP12, COL3A1, LRRC4B, PTGFR, CFD, SPNS3, SCARA5, UBASH3A, PENK, HDC, THEMIS, TNXB, FHIP2A, TRDMT1, NRXN3, FMOD, KRT1, MT3, DENND1A, ZAP70, ID4, DENND4A, ANGPT4, ADGRE3, RASA3, ADGRA2, TUB, SMNDC1, SLC35D1, GINS3, GSTM5, CASP8, PEG10, AMZ1, ZNF763, WNT5B, CST4, CDKL2, ZNF510, FPR2, ARHGEF17, EVA1B, IGFBP6
Column: 41392_2023_1511_MOESM2_ESM.xlsx-E6b_Regulatory_unit_top_genes-Unnamed_1595
Caption: to various clusters using well-established sets of marker genes (Fig. 3c and Supplementary Data **1**)  Supplementary Data 1

Genes (42): BLOC1S5, ZNF503, ZNF268, NEK4, AHNAK2, POMZP3, ZNF683, IQSEC2, GRID1, TTPA, ZNRF2, GEMIN4, PPP1R3F, BBS12, SEPSECS, SEC22A, FAM221B, RPUSD1, SCFD2, KAT5, LRRC69, BORCS6, GPX7, TOM1, MID1, PIGM, CPE, DPY19L4, GART, APBA3, KISS1, YOD1, CARM1, ELK1, GATA2, ZNF566, TTPAL, SART1, RPRD1B, C4orf36, PDE4A, PHEX
Column: 41392_2023_1511_MOESM2_ESM.xlsx-E6b_Regulatory_unit_top_genes-Unnamed_1596
Caption: to various clusters using well-established sets of marker genes (Fig. 3c and Supplementary Data **1**)  Supplementary Data 1

Genes (38): HAMP, UMODL1, QTRT2, QTGAL, PPM1D, COL8A2, USP21, GPR135, ISM1, SHCBP1, RUMY1, SGK3, TRPM3, CCSAP, PLA2G7, PFKFB3, TCHH, CLOCK, PAQR3, TCF7, ZNF823, PLCE1, ZDBF2, NBPF3, NUP155, PRKCB, KAT6A, C2orf69, ABLIM2, CCR5, STX18, RAP2B, BEX4, CCDC77, DNAAF9, ZKSCAN2, PLEKHG7, GLI3
Column: 41392_2023_1511_MOESM2_ESM.xlsx-E6b_Regulatory_unit_top_genes-Unnamed_1597
Caption: to various clusters using well-established sets of marker genes (Fig. 3c and Supplementary Data **1**)  Supplementary Data 1

Genes (39): DCAF15, MAP10, SLC7A8, SLC19A2, PEX5, TOM1L1, KIAA1958, HYAL3, PIP5K1C, BIN3, MCOLN3, GALNT6, TIGD3, SHLD2, ZNF358, TYK2, KDM6A, NOVA1, LDLR, NEU4, FST, CILP, SAA1, ABR, ACAD10, LSS, TIGD2, DES, CCDC86, RNFT2, C1QTNF9, WEE1, SLX4IP, MECP2, SOD3, AMACR, PREB, FOSB, SRRD
Column: 41392_2023_1511_MOESM2_ESM.xlsx-E6b_Regulatory_unit_top_genes-Unnamed_1598
Caption: to various clusters using well-established sets of marker genes (Fig. 3c and Supplementary Data **1**)  Supplementary Data 1

Genes (35): ZNF230, GRB10, THUMPD2, MAST3, FGD5, ENPP3, SIDT2, CA3, SHH, RRAGB, MLXIPL, POU6F1, ACSS3, UGT1A8, IL19, ZNF616, METTL15, CEP192, DIRAS1, TNNT1, WDR7, LDB3, KLHL31, TSPYL5, FICD, DPH5, QNG1, AP4S1, PLB1, TMEM109, HEATR6, ST3GAL3, TAF1A, ZNF771, ZNF611
Column: 41392_2023_1511_MOESM2_ESM.xlsx-E6b_Regulatory_unit_top_genes-Unnamed_1599
Caption: to various clusters using well-established sets of marker genes (Fig. 3c and Supplementary Data **1**)  Supplementary Data 1

Genes (35): RCN3, KPTN, MAK16, ZNF432, CCNA1, POC1A, ANKRD53, RNF31, MROH9, CBX8, SYCP2, MIXL1, C8orf44-SGK3, HTRA3, SPMAP1, B3GAT1, GRAP, ZNF526, AGXT, CD70, TP53, EPOR, RANGAP1, CFAP119, RSPH10B2, C22orf23, SDS, LGALS4, KIAA0825, CLCNKA, PJVK, PRKCQ, SLC2A9, CDK2AP2, POMT2
Column: 41392_2023_1511_MOESM2_ESM.xlsx-E6b_Regulatory_unit_top_genes-Unnamed_1600
Caption: to various clusters using well-established sets of marker genes (Fig. 3c and Supplementary Data **1**)  Supplementary Data 1

Genes (36): CBR1, DSC2, MAT1A, RASGRF1, SUGP1, INAFM2, SMTN, KCNAB1, SCML4, ACACB, CCL15, CDK15, ATP6V1G3, GAS1, TMEM171, SYT13, ADGRV1, SMYD4, PPP3CB, RILPL1, PDCL, PPP1R12B, KCNE5, TBC1D1, ATP6V0D2, ZNF623, PI16, SLC6A8, ADCY5, CGREF1, BLOC1S5, GDF6, ZKSCAN8, NBL1, CCBE1, DGKI
Column: 41392_2023_1511_MOESM2_ESM.xlsx-E6b_Regulatory_unit_top_genes-Unnamed_1601
Caption: to various clusters using well-established sets of marker genes (Fig. 3c and Supplementary Data **1**)  Supplementary Data 1

Genes (40): INAFM1, ZNF573, TMEM119, SFXN4, TBC1D32, SEC16B, HECTD2, ACAD10, PHEX, KRT40, DCAF4, IL17RE, APOD, KBTBD2, MBNL3, NECAB1, PTPDC1, ITPR3, GARNL3, E2F1, ARHGEF19, ACOT11, ZNF684, TNK2, RAPGEF6, H3-5, GABRB3, CFAP418, FICD, TGM1, ZNF461, SMG9, SAE1, SLC5A6, UTP4, ERCC4, CHST14, ADGRG2, EXO5, CDC20B
Column: 41392_2023_1511_MOESM2_ESM.xlsx-E6b_Regulatory_unit_top_genes-Unnamed_1602
Caption: to various clusters using well-established sets of marker genes (Fig. 3c and Supplementary Data **1**)  Supplementary Data 1

Genes (36): SYCP2, CCDC8, NKX3-1, EME1, ENOSF1, LYPLA2, SPARC, POU2AF2, EED, AQP7, TTI1, H2BC5, S1PR4, ZDHHC11, ADAM19, CCDC121, PGGT1B, TSLIG2, MCMDC2, SRRD, ZNF433, ZNF358, NHLRC2, GRK4, REXO1, EMC9, PLD1, LRRC20, ANKRD18B, GLE1, NPIPB6, MED29, MIF4GD, TTC9B, PLTP, ARL17B
Column: 41392_2023_1511_MOESM2_ESM.xlsx-E6b_Regulatory_unit_top_genes-Unnamed_1603
Caption: to various clusters using well-established sets of marker genes (Fig. 3c and Supplementary Data **1**)  Supplementary Data 1

Genes (39): PRH2, CGNL1, PEG10, ARRDC4, ADRA2C, CHST1, OTOGL, ZP1, PCSK6, CDH7, TRAM1L1, AFMID, GIPC3, LIF, LTF, HMGN4, RPS17, SOX9, KCNA3, CCR2, PDE6A, CELF5, SYNPO2, SLC19A2, ADM2, CD320, HRC, PLEKHG6, TBCC, FAM174B, C3orf70, EDN3, ZNF536, PPP1R1B, FLRT2, ENPP1, CPXM1, OR52N4, GPR85
Column: 41392_2023_1511_MOESM2_ESM.xlsx-E6b_Regulatory_unit_top_genes-Unnamed_1604
Caption: to various clusters using well-established sets of marker genes (Fig. 3c and Supplementary Data **1**)  Supplementary Data 1

Genes (47): SLC25A51, PXDC1, ARHGEF3, BBS2, DEPP1, RBM12, DOCK1, RABEP1, RPH3AL, RBM26, GMEB1, TAOK2, ZNF18, CLIP1, TOP2B, RMI1, SLC2A1, ZNF322, IP6K3, CPT1A, SCNN1G, POMT1, SFT2D3, AAGAB, MGAT5, PPP6R2, HS3ST1, TNK1, CTBP2, USP42, DCAF8, DSN1, GTF2A1, NEB, TOP6BL, HSPA13, GFOD2, PGM2L1, ELMO3, TMEM39A, CNST, PLXNA3, WNK1, ARMC7, MTMR3, F5, PUM1
Column: 41392_2023_1511_MOESM2_ESM.xlsx-E6b_Regulatory_unit_top_genes-Unnamed_1605
Caption: to various clusters using well-established sets of marker genes (Fig. 3c and Supplementary Data **1**)  Supplementary Data 1

Genes (36): ZNF43, KDM8, JAG2, RASSF2, SPTB, LRRC42, WASF3, FAM184B, PDGFRL, AR, PAX1, LTBP2, TP53AIP1, TEX46, HOXB5, TRIM39, ZNF445, ELOVL4, FOXN1, ITGBL1, SENP3, SCAMP1, SEC24B, TCP11L2, RSPH10B2, EPHX4, ROBO2, CENPP, TPRG1, EPDR1, MCPH1, STAT5B, FRS2, MOXD1, ZNF577, PTPN20
Column: 41392_2023_1511_MOESM2_ESM.xlsx-E6b_Regulatory_unit_top_genes-Unnamed_1606
Caption: to various clusters using well-established sets of marker genes (Fig. 3c and Supplementary Data **1**)  Supplementary Data 1

Genes (38): HDAC9, DCTD, ORM2, EPB41L2, APOBEC3F, ANKRD27, RC3H1, RPAP3, CASQ2, ST3GAL5, HUNK, VPS50, MAP3K3, ENTPD8, HSD17B13, BCL2L14, TSPYL5, PELI2, BRF1, TRAF3, TMEM234, LCMT2, CHRNA7, PTPN21, ZNF764, ADAMTSL3, EMC9, SCARA5, ABCA9, DUOXA2, ZNF653, PDE1A, LXN, CTLA4, MUC2, SCUBE2, MT1G, CCK
Column: 41392_2023_1511_MOESM2_ESM.xlsx-E6b_Regulatory_unit_top_genes-Unnamed_1607
Caption: to various clusters using well-established sets of marker genes (Fig. 3c and Supplementary Data **1**)  Supplementary Data 1

Paper: PMC10256976 (part 30 of 42)
